Paper: PMC12167977
Source: Rummagene, which extracts columns of genes from supplementary tables. Genes are given as human symbols even where the study used another organism, and not in the table's order.

Column: pnas.2417708122.sapp.pdf-0-Senescence_geneset_2
Genes (47): ERN1 ARRDC1 CARD10 GALK1 CITED4 IFFO2 FAT2 CTNNBIP1 AREG CAB39 AGTRAP DDIT4 JAG2 DUSP7 EFNB1 DSP DVL1 IFNGR1 SACK1G KHNYN AQP3 COL17A1 CES2 ITGA6 BICD2 C1orf74 CAMSAP2 DUOX1 GPR153 IL20RB ALOXE3 CDH3 GM2A KCTD11 DENND2C CLTB JUP ITPKC B3GNT5 ITGB4 CLMB ETS2 IRF6 FHIP1A CLSTN1 FGFBP1 ALS2CL

Column: pnas.2417708122.sapp.pdf-0-Inflammatory_geneset_3
Genes (47): CMKLR1 C3AR1 CD55 CDKN1A CCL22 ATP2B1 AXL ABI1 ATP2A2 CLEC5A CCL7 CCL2 ADRM1 CCL24 ACVR1B CALCRL BST2 CSF3 CSF3R ADORA2B BTG2 CD70 CD14 ABCA1 CX3CL1 CHST2 CD69 ADM CD82 APLNR CCR7 CD48 ACVR2A C5AR1 AQP9 CXCL10 BEST1 ATP2C1 CCL20 AHR CCL5 CCL17 CD40 CSF1 BDKRB1 CXCL11 CCRL2

Column: pnas.2417708122.sapp.pdf-1-LAMA3
Genes (50): TM7SF3 LRRC8A LYPD3 PLEK2 PPL SEC14L2 MKNK2 SREK1IP1 TYSND1 TMEM102 PTAFR LIMK2 PLCH2 ZNF185 SLC2A9 SLC3A2 PLEKHG5 PITPNM3 PPP1R13L ZC3H12A MICALL1 PYGB UPP1 SEMA4B SLC7A5 PRNP NDRG1 TGM1 UPK1B STON2 VPS4B PORCN SLC31A2 TRIM7 MAPKBP1 TXNDC17 SYTL1 MT1X MFSD2A PLEKHN1 ZNF219 LAMP3 PERP SH2D3A MINK1 TRIB3 TNS4 MBD1 SFN TMBIM1

Column: pnas.2417708122.sapp.pdf-1-CXCL6
Genes (50): GPR132 ICOSLG CXCL9 IFITM1 IL18RAP FFAR2 HRH1 IFNAR1 HIF1A IL10 EMP3 IL18R1 IL10RA IFNGR2 EBI3 HAS2 EREG IL18 GPR183 INHBA ICAM1 CXCL8 GABBR1 GNA15 EDN1 CYBB DCBLD2 IL6 GPC3 EIF2AK2 IL1B ADGRE1 FZD5 IL12B HPN HBEGF ICAM4 GNAI3 IL15 F3 FPR1 IL7R IL1R1 IL2RB CXCR6 GCH1 IL15RA IL4R IL1A GP1BA

Column: pnas.2417708122.sapp.pdf-2-IRAK2
Genes (50): KIF1B KCNMB2 ITGA5 LTA IRF7 PLAUR MEFV OSM NMI MET KCNJ2 KLF6 MARCO IRF1 NLRP3 MYC LDLR NDP OSMR NFKBIA MSR1 PROK2 LY6E NFKB1 ITGB8 NPFFR2 OLR1 NMUR1 MMP14 OPRK1 LYN PIK3R5 P2RX4 LAMP3 P2RY2 PDE4B MXD1 LCP2 ITGB3 PSEN1 KCNA3 LPAR1 LIF PDPN NOD2 PCDH7 NAMPT MEP1A P2RX7 LCK

Column: pnas.2417708122.sapp.pdf-3-PTAFR
Genes (50): RNF144B TNFRSF9 SLC1A2 SELENOS RASGRP1 SELL RGS16 SRI TNFRSF1B SCN1B TACR1 SLC7A2 VIP SLC11A2 SLC28A2 RAF1 SLC31A1 SEMA4D TNFAIP6 TIMP1 PTGIR SLC7A1 ROS1 RELA TACR3 TLR3 TNFSF15 TPBG PTGER4 SLC4A4 STAB1 SPHK1 TLR2 SELE PVR RGS1 PTGER2 SCARF1 TNFSF9 RHOG PTPRE SERPINE1 TAPBP SLAMF1 TLR1 RTP4 RIPK2 TNFSF10 SLC31A2 SGMS2

Column: pnas.2417708122.sd01.csv--Senescence_geneset
Genes (99): ALOXE3 MICALL1 CITED4 CES2 SEMA4B ZC3H12A LIMK2 PYGB COL17A1 PITPNM3 FHIP1A TMBIM1 SLC3A2 IL20RB MFSD2A LAMA3 STON2 PPL IFNGR1 PLEKHG5 ITGB4 CDH3 MT1X TRIM7 PERP C1orf74 DDIT4 CLMB ALS2CL PLEKHN1 EFNB1 SFN PORCN VPS4B PPP1R13L ITGA6 PTAFR SACK1G PLCH2 TGM1 CLSTN1 BICD2 DUOX1 CAB39 GALK1 SEC14L2 CTNNBIP1 AQP3 ZNF385A SH2D3A DENND2C ERN1 KHNYN TNS4 DVL1 TM7SF3 UPK1B ITPKC PRNP DUSP7 FAT2 GPR153 TXNDC17 ZNF185 AGTRAP AREG SYTL1 MBD1 MKNK2 ETS2 LYPD3 SLC2A9 SLC7A5 MINK1 IRF6 LRRC8A ARRDC1 GM2A TRIB3 NDRG1 SREK1IP1 TYSND1 UPP1 CLTB TMEM102 ZNF219 B3GNT5 JUP FGFBP1 LAMP3 SLC31A2 MAPKBP1 CAMSAP2 CARD10 JAG2 PLEK2 IFFO2 KCTD11 DSP

Column: pnas.2417708122.sd01.csv--Inflammatory_geneset
Genes (200): RGS16 LIF EDN1 PDE4B IL2RB ADGRE1 OSM KIF1B BST2 TIMP1 C3AR1 ITGB3 TACR1 OSMR LAMP3 CD82 APLNR AHR CCL22 MEFV PTGIR HPN IL1R1 MYC ACVR2A EBI3 TPBG SLAMF1 BTG2 BEST1 PLAUR LPAR1 IL1B CCL24 IL7R MEP1A HRH1 CSF3 SRI LYN MXD1 KCNA3 PROK2 CLEC5A IL18 SERPINE1 SELL IL6 IL18RAP IL4R MSR1 TACR3 RGS1 TNFAIP6 GCH1 IRAK2 CMKLR1 ADRM1 SLC1A2 IL15 NOD2 NFKB1 AXL ICAM4 P2RY2 PVR GPR183 CALCRL RIPK2 ICOSLG ATP2C1 CD70 IL10 TLR1 PTGER2 SLC28A2 NLRP3 SLC4A4 TNFRSF9 CCL5 RHOG SELE STAB1 RNF144B ITGB8 CXCL9 CXCL10 FZD5 HAS2 MARCO TLR3 EREG KCNMB2 P2RX4 CD55 GP1BA PTPRE CSF1 SEMA4D PTAFR CXCL6 SLC7A1 CCL17 RTP4 RASGRP1 KLF6 LTA MMP14 GPR132 AQP9 INHBA LCK SLC7A2 GNAI3 MET IL12B PCDH7 ADORA2B NFKBIA NAMPT BDKRB1 SELENOS LCP2 TNFRSF1B CD69 SPHK1 CCL20 TLR2 ATP2B1 NMI PIK3R5 CCL7 LY6E PDPN PSEN1 SLC11A2 CXCL8 SGMS2 TNFSF10 RELA GABBR1 DCBLD2 CX3CL1 ABCA1 TAPBP SLC31A1 ICAM1 FFAR2 ABI1 GPC3 CSF3R IL1A CD48 IL15RA ATP2A2 CDKN1A ROS1 NDP CYBB IL18R1 PTGER4 CXCL11 RAF1 IFNGR2 ADM P2RX7 VIP NMUR1 SLC31A2 C5AR1 CCR7 CXCR6 CD14 ACVR1B HBEGF CCL2 IRF1 CCRL2 SCN1B TNFSF15 OLR1 HIF1A ITGA5 GNA15 CHST2 FPR1 EIF2AK2 SCARF1 NPFFR2 F3 IL10RA IRF7 LDLR KCNJ2 EMP3 OPRK1 IFNAR1 TNFSF9 IFITM1 CD40
